Paper: PMC11410964
Gene lists read by software from the paper's tables and supplementary files (Rummagene). Names were converted to human gene symbols, whatever the organism studied; row order is not kept.

Column: 41598_2024_71803_MOESM1_ESM.pdf-8-CTSB
Genes (29): KIR2DL2 KIR2DL3 KIR2DL1 CIITA KIR3DL2 KLRC2 CTSS KIR2DS1 KLRC3 HSPA1B CTSL HSP90AB1 KLRC1 HSPA1L HSP90AA1 KIR2DS4 KLRD1 HSPA5 IFNG HSPA4 NFYC NFYA HSPA2 HSPA1A PDIA3 KIR2DL4 KIR2DS3 NFYB LGMN

Column: 41598_2024_71803_MOESM1_ESM.pdf-31-ZNF562
Genes (31): ZNF135 TP53 ZNF354A ZFP14 ZNF248 TRAF6 ZNF7 SRSF7 ZNF613 NXF2 PTPN11 ZNF83 SRSF2 ZNF736 SRC ZNF208 ZNF708 MAVS ZNF726 ZNF23 ZNF331 ZNF93 SYK ZNF155 ZNF426 ZNF99 ZNF184 ZNF430 ZNF226 ZNF665 ZNF667

Column: 41598_2024_71803_MOESM1_ESM.pdf-32-CREB1
Genes (52): LYN PPP3CA BECN2 IFNA8 PDGFB GNGT1 JAK1 CXCL1 IFNA1 HRAS MAPK8 FAS PIK3R5 IFNA13 CXCL3 PIK3R6 NFKB1 MAP2K7 PIK3CA GNG10 MAP2K2 IFNB1 ANGPT2 GNG3 IL6 RCAN1 NRAS PPP3R2 PIK3CD NFATC3 CALML5 PIK3R1 MTOR MAPK3 HCK MAPK9 PPP3CC JUN MAPK13 EP300 IFNAR1 NFATC1 GNG5 CD200R1L IFNA17 IFNA4 MAPK14 IFNA6 E2F2 GNB2 CXCL8 CTNNB1

Column: 41598_2024_71803_MOESM1_ESM.pdf-33-HLA_A
Genes (5): IFNA6 IFNA4 IFNA1 IFNA8 ICAM1

Column: 41598_2024_71803_MOESM1_ESM.pdf-57-H3C11
Genes (6): H4C3 H4C4 H3C2 H4C12 H4C2 H3C12

Column: 41598_2024_71803_MOESM1_ESM.pdf-58-HLA_DPA1
Genes (59): JAK3 IL2 NFATC3 PPP3CB NFKBIB IL12A RBPJ IL13 IL2RG PPP3CA MAPK13 JUN JAK1 STAT5B CD3G PPP3R1 NFKBIA IL2RA MAPK3 MAML2 IFNGR1 STAT4 NFATC1 CD3D PPP3CC IL12RB2 PLCG1 TYK2 NFKBIE CD3E STAT5A IL2RB MAPK12 NOTCH2 JAK2 MAPK1 NOTCH3 STAT6 IL4R NFKB1 ZAP70 IFNG IL12RB1 IL5 IL4 NOTCH1 DLL4 MAPK9 RUNX3 NFATC2 STAT1 MAPK10 MAPK11 IL12B MAPK8 JAG2 RELA IFNGR2 PPP3R2

Column: 41598_2024_71803_MOESM1_ESM.pdf-59-40_HLA_DMAHIF1A
Genes (63): IL4 PPP3CA MAPK10 NFKBIE RARA NFATC3 HSP90AA1 IL2RB IFNG PRKCQ IL1B PPP3CB IL2RG RORA SMAD4 IFNGR2 HSP90AB1 JAK1 IL2RA IL17A LCK PPP3R2 IL17D NFKB1 IL6ST PLCG1 RORC JUN STAT5B MAPK12 IL12RB1 STAT3 JAK2 SMAD2 STAT1 JAK3 MAPK8 RXRA IL22 PPP3CC NFKBIB RELA NFKBIA IRF4 PPP3R1 MAPK1 SMAD3 IL21 RXRG MAPK13 IL6R MAPK3 IL23A IL6 IKBKB IL21R RXRB STAT5A FOXP3 IFNGR1 IL2 STAT6 IL4R
